Gene lists read by software from the paper's tables and supplementary files (Rummagene). Names were converted to human gene symbols, whatever the organism studied; row order is not kept.

Genes (517): MICAL1, PMEL, PODXL, WBP2, COX17, PAXIP1, ATP5F1A, APOL2, ST3GAL1, THOP1, VMA12, SOX2, FSCN1, BCL9L, KARS1, WDFY1, IDH3B, GPD2, USP48, PYURF, HADHB, VAMP3, NEBL, MRPL11, NPC2, HEXB, ATP6V1B2, NAA30, CORO1B, IFIH1, TRPM4, ARMCX3, PON2, ENO2, MORC2, MIMS2, TEAD1, TRMT1L, EML4, NDUFV1, FAF2, ARHGAP10, GBA1, GALNT7, ABHD6, CAMK2G, SRPRB, GIGYF1, GALNT3, LGALS3, ACACA, PIAS1, PIK3R2, PSMC3IP, ATP6AP1, SNX9, SENP6, VLDLR, CTPS1, CORO1A, ROR1, NR3C2, GGH, RABGAP1L, MCC, SAV1, ATP1B1, RASAL1, IDH3G, SMC6, GM2A, MX2, UNK, YEATS2, ZFAND6, MITF, AXL, SLC1A3, H2AC21, CHMP2B, ABCD4, PPP4C, RASA1, TMEM132A, TFE3, GLA, CBFB, TST, TIMMDC1, SCML2, PHAF1, NSD3, GK, EGFR, MPV17L2, AP5B1, RNF126, EZH2, TXNDC15, ADK, RAB32, CRYAB, QDPR, PHLDB2, PDPK1, CAPG, IST1, MICU2, CYB5R4, MARCKSL1, N4BP1, ZNF24, CTNNBL1, VCL, TFPI, ALDH1A2, M6PR, DPP7, TPM2, EIF4E, TMEM201, C8orf82, CCDC43, POT1, WDR91, TTC27, PAG1, EIF2D, DDX27, DDX60, SMS, GZF1, RBM45, EMB, MTX2, TRMU, MATR3, POGLUT1, PHF2, ZFYVE26, RNASEH2A, ORC2, BACE2, EPB41L5, STX7, HDAC4, SPNS1, DENND4C, GGA1, RTKN, AIP, EPHA6, GYG1, RNF11, DNAJC11, PIAS4, ILK, DCTN2, QPCT, ACO1, TMEM63A, NR2F1, TNFAIP8, IGSF8, YWHAB, KDM6A, CCDC137, CPA4, PRKAB2, LARP1B, NDUFA13, ATP6V1A, EZH1, PGK2, VAT1, SNX30, RNASEH2C, PLSCR1, HJURP, POLD3, SMPD2, RARS2, SEC24C, ACAD9, DNAAF2, WNT5A, SKA2, NEDD4L, MPST, SPINDOC, SIRPA, AGAP3, GGA2, TAF6L, DVL2, GNPNAT1, SNX2, DCAF16, RCN2, TBC1D7, NHSL1, PRKD2, AUH, TIMM50, CBX8, GOLGA4, CEACAM1, TRIP4, MANF, RAD51AP1, SEZ6L2, SHANK2, CIAPIN1, SLK, NMRAL1, SCPEP1, CEP170, ZFYVE16, ITPKB, S100A16, SLC25A29, CNN2, UBE2G1, SORBS1, FNDC3A, ZNF280D, ANKRD40, ORC1, HS1BP3, ATP6V1F, NDUFAF5, SUMF1, LAMP2, TDRD7, CGAS, PRKCE, STXBP1, ZCCHC17, LYST, PTPN14, SYNCRIP, UBE2O, ACOT7, FHIT, RPS6KC1, UBE2J1, STX3, RNF13, CYP27A1, TACC1, NAGPA, TTC7B, NDUFS2, CDK1, ABCD1, FADS1, RPP25L, MRFAP1, BLTP1, DNAJC8, PROS1, NDUFA10, ARL13B, MICOS13, EPHB3, ECHDC3, SDCBP, PFKP, RBIS, PNP, IFITM3, TMPO, APOBEC3G, PSME2, NDUFS3, GAN, NAPB, ILKAP, MSRA, DCUN1D3, RABEPK, DNAJB4, CTBS, VAV2, PDIA6, UPF2, GRSF1, EPHA2, CTSA, OGDH, PCMT1, SORD, MYH14, CDK13, MYL6, MEAK7, MFF, TDP1, FKBP1A, EPS8L2, ZCCHC9, FXR2, ARIH2, ARNT, ARPIN, PRKAR1A, SUSD2, ETFRF1, TOLLIP, DIS3L, ZNF121, MT-ND1, CABLES1, MYO5A, ORC6, ATP6V0A1, CHAF1B, HEXA, AP5S1, HAGHL, CBX4, ATP6V1H, RAB25, ITPKA, MICU1, SLC9A7, PAWR, RETSAT, RGS3, RNF7, THUMPD1, MT-ND3, GPNMB, ECM1, PSAT1, UBAC1, SNCA, PTPN2, GMDS, LRPAP1, ACSL3, IRF2BP2, GMPR, RAD23B, CHCHD3, COMMD9, DCTN4, FAHD2A, DCT, NUDT19, VMA22, GLRX2, CHEK1, TRAPPC6B, NUMA1, GPAT4, MUL1, SOX4, TMEM186, ATP6V1B1, SMC5, PDE2A, P4HB, FARP2, MLPH, PIKFYVE, ATP6V0C, IL1RAP, AUP1, PTGES3, FAM111B, AARS1, CD63, BCL2L13, AK1, ABCB1, GNG12, DAB2, HGD, DYSF, CLCN7, SH3BP2, CAPN1, MED31, NDUFB10, BCOR, SET, ITGA7, FLNB, LENG9, ATP6V1E1, CORO6, TMBIM1, MRPL19, UBE2S, AFF3, SLC35C1, EPPK1, SLC19A2, MAD2L2, PPIL3, DHRS3, RAB6B, TRIM16, SDHAF3, RPP25, SPG11, NBL1, AURKB, KIAA1549, DLG5, VTI1A, CHMP1B, SAMM50, FPGS, EARS2, UBL3, SKIC8, TIMP2, NDUFA11, KCNAB2, AMDHD2, RAB38, HIRIP3, DPP3, SIAH1, SLC1A4, DNAJB12, NDUFV3, CAMK2B, RBAK, TOM1, CC2D1B, DGKA, LRMDA, RIGI, IFIT2, PLXNC1, MESD, PLEKHB2, HADHA, RAD51C, ARAP1, FLNC, SNUPN, SLC23A2, PTPRF, TPP2, SLC67A1, CMTR2, PSMB10, PRKD3, GNPTAB, SSRP1, ACY1, ZNF106, DCXR, TOP2A, PDLIM7, CYCS, GSTO1, SDC4, MREG, PIR, PSME1, SH3BGRL3, YTHDF2, CHP1, RAB27A, TRPT1, CBR3, ALCAM, LRWD1, SOX13, NR2F6, LZTS1, AMACR, FDX2, CDK2, SLC31A1, LRP1, ARMC6, OSTM1, DHX36, PLEKHO2, MAML1, MCU, NELFB, HLA-DRA, IDH3A, ATOX1, FIS1, NENF, NME6, TSLIG1, CFDP1, MBLAC2, VPS4A, RXRB, SEPTIN6, TJP3, DARS1, CARM1, GNAO1, CRIM1, USP10, NSMCE1, PLD1, GNPTG, FKBP8, RUNX2, KIF11, MPV17, ATP6V0D1, FMN1, LRCH3, ASAH1
Column: NIHMS2011891-supplement-3.xlsx-TableS2-CCLE-melanoma-proteomic-Gene_Symbol

Genes (7): TGFB1, DCT, MMP2, ACTB, MITF, AXL, GAPDH
Column: NIHMS2011891-supplement-5.xlsx-Table_S4-qPCR_primers-Name

Paper: PMC11316253
